Source: Rummagene, which extracts columns of genes from supplementary tables. Genes are given as human symbols even where the study used another organism, and not in the table's order.

Genes (5): GPR35, GPR37, MGAT3, NPC1L1, SLC10A1
Column: 12859_2023_Article_5477.nxml--Name

Paper: PMC10518928
